Source: Rummagene, which extracts columns of genes from supplementary tables. Genes are given as human symbols even where the study used another organism, and not in the table's order.

Genes (38): AFF1 AKAP3 ANK2 ARHGAP5 BCLAF1 CASP5 CNTNAP4 CSMD3 DAZAP1 DLC1 EGFR ERICH3 FRAS1 FRG1 FSIP2 GOLGA6L2 KMT2C KMT2D KMT2E LRP1B MUC4 NACA OR4C5 PABPC1 PCMTD1 PDE4DIP RHPN2 RPTN RYR1 RYR2 RYR3 TG TP53 TTN USH2A ZFHX4 ZNF493 ZNF708
Column: CAM4-8-1350-s003.docx-0-gene
Caption: As illustrated in Figure 1, mutations in genes OR4C5, FRG1, KMT2C, PDE4DIP, TTN, ANK2, FRA**S1**  Click here for additional data file

Genes (39): AFF1 AKAP3 ANK2 ARHGAP5 BCLAF1 CASP5 CNTNAP4 CSMD3 DAZAP1 DLC1 EGFR ERICH3 FRAS1 FRG1 FSIP2 GOLGA6L2 KMT2C KMT2D KMT2E LRP1B MUC4 NACA OR4C5 OR51A2 PABPC1 PCMTD1 PDE4DIP RHPN2 RPTN RYR1 RYR2 RYR3 TG TP53 TTN USH2A ZFHX4 ZNF493 ZNF708
Column: CAM4-8-1350-s003.docx-1-gene
Caption: As illustrated in Figure 1, mutations in genes OR4C5, FRG1, KMT2C, PDE4DIP, TTN, ANK2, FRA**S1**  Click here for additional data file

Paper: PMC6488136
